Paper: PMC13594238 (part 5 of 5)
Gene lists read by software from the paper's tables and supplementary files (Rummagene). Names were converted to human gene symbols, whatever the organism studied; row order is not kept.

Column: 41419_2026_9000_MOESM1_ESM.pdf-326-HTR1D
Genes (36): ACYP2, AKR1A1, BAHCC1, C19orf73, CCDC150, CCDC169, CCNI, CDS2, FAM151A, GABRG1, GNE, HSP90B1, IGLL1, KIF27, KLHL23, LDLRAD2, LYG1, OTUD1, PHGR1, PIGZ, PIM3, PREX2, PRMT3, RCHY1, RNF167, SERPINF2, SLC6A17, SMIM1, STYXL1, SULT4A1, TMEM87A, TMPRSS9, TRPC1, UNC80, ZNF347, ZNF566

Column: 41419_2026_9000_MOESM1_ESM.pdf-327-NVL
Genes (36): A2ML1, ALDH9A1, ANKEF1, CCDC106, CCDC27, CEP43, GLDC, GLOD5, HPDL, ITCH, KRT72, LIMA1, LMLN, LRBA, LRRCC1, METTL2B, MIGA2, MTMR14, NRG2, OR2AG1, PKHD1, RASSF3, RICTOR, SEL1L, SLC26A11, SLC34A3, SPTY2D1, SVOPL, THOC5, TMEM243, TNIP1, TRIM35, TUBA8, USP17L2, ZNF761, ZNF891

Column: 41419_2026_9000_MOESM1_ESM.pdf-328-GAB4
Genes (36): ADCY6, AKIRIN2, BLOC1S6, CPSF4, CRISPLD2, CYP4X1, DCC, FAHD2A, FASLG, FBXL16, FBXL19, GPCPD1, GPR65, GTF2I, HMCN2, HSD17B6, KLF13, LAMA3, LAS1L, LIMS2, MAVS, MRPS31, NEFH, OSBPL8, PAICS, PCCB, PCDHA9, PCDHGA10, PNPLA8, SLC7A14, TAGAP, TNFAIP3, TNKS2, VWC2, ZFP69, ZSCAN29

Column: 41419_2026_9000_MOESM1_ESM.pdf-329-FBXO33
Genes (36): AARS1, AGBL2, ARHGAP6, ASIP, AXIN2, C14orf119, CACNG8, CCDC175, CHSY3, COL22A1, DCXR, DDX20, EIF4EBP1, FARSB, FLCN, FMNL1, GAL3ST1, GLRA1, MAP2, NEK1, NPIPB2, OR2A5, PDE7A, PLCXD2, POGLUT2, PRELP, PSORS1C1, RBM18, SLC6A3, STK32C, TAL2, TBCEL-TECTA, TMEM97, ZFAND3, ZNF462, ZNF517

Column: 41419_2026_9000_MOESM1_ESM.pdf-330-ZMYND15
Genes (36): ACAP1, ADAMTS12, ALPP, ARHGEF37, AURKB, CBX5, CEP162, CLDN15, CLDN18, DCP1A, DEFB131B, FAM114A2, FASTKD5, ITIH5, LAPTM5, LEPR, MPLKIP, NAT10, PACS2, PAIP2B, PALMD, PEMT, PLGLB1, PPFIA4, PPP1R21, PREB, RXYLT1, SERPINB2, SOX11, STK38L, TMEM167A, TSR1, VCPKMT, VWA2, ZC4H2, ZNF106

Column: 41419_2026_9000_MOESM1_ESM.pdf-331-ADAMTS18
Genes (35): AFF4, BICDL1, CCDC86, CDR2, CFAP46, CMC1, CPSF2, CSNK1G3, CTU2, CXADR, DCTN4, DHX40, DNAI3, EPS8L3, KCNAB3, LRRC49, LRRC8C, MACROH2A2, NLK, NOTUM, PCDHGB6, PHLDA1, PSMC2, PSMG3, RHBG, ROCK2, RTEL1, SCN2A, SERPINA1, SLC22A5, SLC35B3, THTPA, TMEM175, TPM1, ZNF568

Column: 41419_2026_9000_MOESM1_ESM.pdf-332-IGFN1
Genes (36): AMH, ARMH4, BLOC1S2, CCDC146, CCT3, CD3E, CHAF1A, CHIC2, CNTRL, CRTC3, CXXC1, ENTPD4, FANCC, FANCE, GP1BA, HIC1, IFT74, JAM2, LZTS3, MACROD1, MAGIX, METRNL, MROH8, NDUFA3, NEDD9, RASGRP2, RNF7, SBDS, SERHL2, SNAPIN, SUSD3, SYAP1, UHMK1, VIPAS39, WDR45B, ZSCAN5B

Column: 41419_2026_9000_MOESM1_ESM.pdf-333-TDP2
Genes (35): BICD1, CLCNKA, CMPK1, CYP2C19, DAZAP2, DIS3L, DNAJC5G, EMCN, GCM2, GPR161, KIFC1, KISS1, MCM2, MED24, MINDY4, NOC3L, NUP58, OR10H5, OSBPL11, PDE6D, PDHX, RAP2B, RASSF2, SAC3D1, SECISBP2L, SEPTIN5, SLC20A2, SLC29A3, SLC35B4, TAS2R7, TNFRSF10A, TRIM56, TUBG1, UBE2O, VASH2

Column: 41419_2026_9000_MOESM1_ESM.pdf-334-PCSK9
Genes (36): AGFG2, ARMC7, ATG16L2, C7, CENPF, CEP128, CLEC3B, CXCR3, DSG2, DYRK4, EGFL8, FBXO16, FGF8, GFUS, INSIG1, KIF22, LIN7B, MFSD2B, MPV17L, MTCL3, MTMR10, NDUFV1, NDUFV2, NLN, NPTN, PNRC2, QTGAL, RAB21, RIPK2, RPP25, SCYL3, SOX21, UBQLN1, VMO1, ZNF37A, ZNF589

Column: 41419_2026_9000_MOESM1_ESM.pdf-335-OR2G3
Genes (35): ATP8B1, BSN, CCDC102A, CCDC34, CCL20, CCNB1, CLNK, DGKI, DUSP4, GTF2B, GZMH, KIAA0825, KIF20A, KIF5B, KNCN, LRRC47, LYL1, NCF4, NKAIN3, NUP50, OR52A1, PCED1B, PNRC1, PRMT2, PRSS27, QNG1, RCOR1, SECTM1, SIL1, SLC6A18, SPC24, SPIN2B, THUMPD3, TLR1, TMCC3

Column: 41419_2026_9000_MOESM1_ESM.pdf-336-EHD4
Genes (35): ADAMTS19, AGRN, CETN3, DAGLA, EFHC1, FLRT1, GAS7, GBP1, GZMK, ICE2, IRAK1BP1, KIR3DL2, KRTAP5-9, MATCAP1, MDH1B, MESP1, MLPH, NMRAL1, NUTM1, PGLYRP2, PPM1E, PSMB5, SCAF8, SCRIB, SEC24B, SH3GL3, STARD4, TAS2R3, TTC27, WDR90, ZBTB1, ZDBF2, ZNF554, ZNF572, ZSCAN22

Column: 41419_2026_9000_MOESM1_ESM.pdf-337-PLCXD1
Genes (36): ACSL4, ADAM9, AGTR1, ANKRD36B, C1S, CACNA1F, CCDC158, CGA, CLVS1, CORIN, COX4I2, FAAH, GALNT16, GRWD1, HSPA9, ICOSLG, ILDR1, KASH5, KRR1, MAGI2, MTSS1, NINJ2, OTULIN, PATE4, PPP1R16B, RBM4B, SCART1, SELP, SLC28A2, SOS2, STK26, STPG2, SUSD6, TMSB15A, UROD, ZNF786

Column: 41419_2026_9000_MOESM1_ESM.pdf-338-VPS16
Genes (36): ADHFE1, ALG1, ALG6, ANKRD65, DNAH6, DUSP8, ECHS1, EGF, ENPP6, EXOC3L1, GPR17, GZMA, HLA-E, INTU, ITGBL1, KALRN, LRRTM4, MGAT1, PIK3C2G, POLR3F, PTBP3, PTER, RGPD5, SMAD2, SMN1, TDRKH, TMEM86B, TRIM54, TRMT61A, TRO, UBQLN4, UCP3, UHRF1, VPREB1, ZC3H11D, ZNF599

Column: 41419_2026_9000_MOESM1_ESM.pdf-339-FOXP2
Genes (36): ADCY2, AKR1C1, ATP5MF, BOK, BPIFB1, C18orf54, C1QTNF3, CARF, CDH18, COL8A1, FHIP2B, GLRA2, GPR153, IL17B, IL24, KNTC1, KRTAP5-7, MAL, MORF4L1, NDUFAF2, NPIPA1, OR1I1, PIWIL3, PRKAG2, RAB22A, RBCK1, SAMM50, SMOX, SWI5, TAF13, TMEM116, TMEM218, TTYH1, VN1R1, XYLT2, YPEL1

Column: 41419_2026_9000_MOESM1_ESM.pdf-340-C16orf72
Genes (34): ADAT1, AMT, CDC40, CEP250, CHAD, CHST15, CNKSR1, DNAH11, EIF2A, ERVMER34-1, GINS2, HAPLN3, HBEGF, HEATR5A, INVS, ISOC2, KLHL13, MLIP, MTLN, NPAS1, PLIN1, PLVAP, POLE2, RUSC1, SMIM17, SPMAP2L, SPOP, STX17, TLCD3B, TMEM158, TTBK1, WAC, XIRP2, XRN2

Column: 41419_2026_9000_MOESM1_ESM.pdf-341-FCN3
Genes (36): ACSL3, BMPR1B, CDH11, CERT1, CLDN11, CXCR4, DCDC2, DERL2, ERMP1, FILIP1, FPGT-TNNI3K, HLF, KIF4A, LIN28A, LRCH2, LRP11, MTCH1, NPHP1, POLD1, PRSS51, RAB9A, REXO5, SEC63, SERTAD4, SFRP5, SHARPIN, SMIM13, SNW1, SYT2, TBCEL, TDRP, USP3, ZDHHC13, ZFYVE21, ZNF213, ZNF774

Column: 41419_2026_9000_MOESM1_ESM.pdf-342-CTNNB1
Genes (36): ADCY10, AHCYL2, ARSK, CD14, CUL2, ENTREP2, FUT8, G6PC3, GSDMC, ISM2, KCNIP1, KCNS3, KLF17, LRP1, MAP3K3, MYOZ3, NHLRC1, NRBP1, OTX1, PAFAH1B3, PLPP7, PRIMPOL, PSD2, RAD51C, SEMA3C, SLC39A3, STOML1, TAS2R8, TMEM121, TNC, TRIM29, TSLIG2, TTC24, TULP1, VPS41, ZDHHC23

Column: 41419_2026_9000_MOESM1_ESM.pdf-343-AIMP2
Genes (36): ALB, BCLAF1, CCDC71L, CFAP65, CHID1, COX6B2, CRYM, DEPDC1B, DKKL1, DMAC1, EHMT1, EPM2A, FAM234A, FITM2, FN3K, KLHDC1, LINGO1, NFATC4, OR1A1, P2RY12, PDK2, PIRT, PKP4, PRR3, PSG2, RAB30, RASD2, RASSF7, SHC4, SLC45A2, SV2C, TNFRSF18, TRIM65, WDR87, XPO7, ZNF559-ZNF177

Column: 41419_2026_9000_MOESM1_ESM.pdf-344-SAR1B
Genes (36): AP3S1, ATP7B, BCAN, C9orf72, CATSPERG, CHRDL1, CIB3, CSRP3, DPCD, DTYMK, DUSP5, ELMOD3, FAM221B, FGFBP2, FKBP7, HRG, IPO11, LMNTD1, MBLAC2, MEX3A, MIOS, MRPL12, NOLC1, NUP210, PDE4A, PNKP, SLC31A1, SPATA25, STAP2, TAS2R13, TLR2, TMEM187, TMEM53, TP53BP2, TRIP13, ZNF71

Column: 41419_2026_9000_MOESM1_ESM.pdf-345-CLUAP1
Genes (36): ACBD5, AGAP4, AKR1C2, ANKRD45, BRI3, CLUH, COL25A1, COL5A1, DDX51, DNAH5, DRC4, EYA2, GSTZ1, HAUS2, MYB, NIPSNAP1, OR2M3, PEX11A, PKNOX1, PPP4R1, PRKAR1B, PRSS36, PRSS37, RBM6, REL, SWAP70, SYMPK, SYTL4, TBX21, TES, TMF1, TSNARE1, XIAP, ZDHHC14, ZNF232, ZNF430

Column: 41419_2026_9000_MOESM1_ESM.pdf-346-TRAIP
Genes (36): AKAP6, ARL8A, B3GNT3, C11orf16, C6orf141, CBR4, CCDC136, CUL9, DENND6A, DOK5, EXOC3L2, EXPH5, FOXN2, FSCN2, GNL3L, IDNK, IFFO1, LCN12, MED16, PCDHGA1, PELI1, PPP1CB, PUSL1, RAB33B, RGS6, SLC10A4, SLF2, SOCS6, SYT14, TBX10, THEMIS2, TMC2, TSACC, YPEL5, ZC3H15, ZNF697

Column: 41419_2026_9000_MOESM1_ESM.pdf-347-TST
Genes (35): ABHD11, ARL6, CCDC154, CLDN9, CPT1B, DNAJC25, DNAL4, EFCC1, EOMES, GALNT18, GPR171, HEATR4, HEXB, HIBADH, KDM8, MIDN, MRPS14, MYT1, OR14L1, P2RX4, PCID2, POLH, PRTG, RALYL, RINL, SF3B3, SGSH, SPATC1, TMCO4, TRAK2, TREH, TRPV5, TTC5, UBAP2, USP30

Column: 41419_2026_9000_MOESM1_ESM.pdf-348-POLD2
Genes (35): ABCB9, ABHD14A, AGAP5, AK7, CCDC24, CDH17, CENPM, CFAP221, CFL2, DCPS, DNAAF4, DNAH3, DOCK4, FAM76B, FMR1, GABRB2, HRC, KCNQ4, LCLAT1, LRTOMT, MAGEF1, PI4K2A, PLCD3, POP5, PXMP2, RAPGEF3, SCAI, SLC25A48, SLC35F6, SPDL1, TAF11, TEKT3, TMEM108, TNIP2, UCK2

Column: 41419_2026_9000_MOESM1_ESM.pdf-349-ANKRD49
Genes (36): ABCB8, AQP2, ASXL3, ATP8B3, CDH3, CEP72, COG8, COPB1, CPA1, DNPH1, DRICH1, DSCC1, EMG1, ESYT3, FBXO15, GCSAM, HABP4, HOXC6, JAKMIP2, MRPL44, OPRL1, POLR2M, RAD51, RBM7, RCAN3, SLC2A6, SNIP1, SPN, SPSB4, UBA7, WRNIP1, ZMYND12, ZNF157, ZNF385D, ZNF41, ZNF688

Column: 41419_2026_9000_MOESM1_ESM.pdf-350-MADCAM1
Genes (36): ACSL1, AKAP19, ATP6AP2, ATXN7L1, BPNT1, CLCN4, CXCR5, DBNDD1, DNAJC6, EDEM1, ELOA2, FGF2, HLTF, IKZF5, L2HGDH, LRRC25, LSS, MAP3K14, MLYCD, OR2AK2, PDCD2L, PDE6B, PLK5, PROKR1, PRPSAP1, RSRC1, SLC25A15, SLC25A35, SLCO1C1, SLX4IP, TACC1, TIMELESS, TRAPPC13, TTC9C, VILL, ZNRF3

Column: 41419_2026_9000_MOESM1_ESM.pdf-351-CCL4
Genes (36): ACY1, ADGRG6, APOBEC3F, BBS7, BMP2K, BORCS8, CD300LD, D2HGDH, EEFSEC, FANK1, FOXH1, GIMAP5, GPC5, GTF2H1, LPIN3, LRRC56, MCM7, MKNK2, MYLK, NR3C1, NTAN1, OR2L8, POLA2, RAB11FIP2, SARS2, SPATA24, SWSAP1, TELO2, TEX264, TGIF1, TKFC, TTPA, WDCP, ZNF225, ZNF501, ZSCAN5C

Column: 41419_2026_9000_MOESM1_ESM.pdf-352-CERKL
Genes (36): ANKFN1, ATP5MC1, BBS10, BUB1, CCDC14, CCDC83, COL21A1, DAXX, DYNC2I2, FAM171A2, FAM47E, FMO5, HPF1, KCMF1, KCNIP4, KIF3C, MALRD1, NCAPD2, NCAPD3, NLGN4X, NME6, PDGFRA, PID1, RNF227, SCN9A, SLAMF7, SLC25A41, SLC30A6, SLC43A1, SNAP47, STARD9, TMPRSS11A, TNNI3, TRABD2A, UNC13C, ZNF512

Column: 41419_2026_9000_MOESM1_ESM.pdf-353-ARMC9
Genes (36): ABCG8, ADGRB3, ARHGEF19, ASAH1, ASPA, CAV3, CCDC122, CCL4L2, CCNY, CFAP119, CIT, CLIC4, CYP4Z1, FBXL6, FNDC5, GBA2, GREP1, IGLON5, LCAT, MAPK6, MCCC2, MRPS16, MYL3, PCYOX1L, PLCB2, POGLUT1, RMI1, SHLD3, SHOX, SMYD3, SPECC1, ST3GAL3, UBQLNL, ZBTB21, ZC3H4, ZFAND2B

Column: 41419_2026_9000_MOESM1_ESM.pdf-354-CCDC57
Genes (35): ACADM, ACP6, APOL4, CA13, CAPN2, CCDC9B, CCER2, CLCF1, CLUL1, CYP4A22, DPH7, ENO3, EXOSC4, GABRB3, GDPD4, INTS1, KCNS2, MTFR1L, MYCBPAP, NUBPL, PCYT2, PGAP3, PSPH, RIMBP3, RNF212B, SCARB1, SMIM5, SRPRA, SUOX, THBD, TMEM91, VAPA, WDR18, ZNF281, ZNF585A

Column: 41419_2026_9000_MOESM1_ESM.pdf-355-OIP5
Genes (36): ABCB11, AGTPBP1, ANAPC5, ANKRD62, BTBD1, CCDC182, CPNE1, CTBP1, DCTPP1, DPH1, EYA4, FBXO11, FN1, HEYL, INPP5E, ITGB3BP, KRT17, LSM11, MARK1, MCOLN3, MORN1, NANOG, NEK5, OR13D1, PCDHGA3, PKDREJ, PRKN, RNF139, SCN4A, SLC52A3, SNX11, SURF6, SYTL3, TAF6, TMED2, WDR77

Column: 41419_2026_9000_MOESM1_ESM.pdf-356-KNSTRN
Genes (36): ABCA8, ACY3, ALDH1A3, ANXA2, ARX, ASB7, CCBE1, CD164L2, CSMD2, EIF2B4, EPCIP, EPDR1, FRG2C, GCSH, GJB3, GRHL3, GTF3C5, HHIP, HSH2D, LUC7L3, MTHFD1, NUP54, OR1L8, PELP1, POU3F2, RIMKLA, SLC29A2, SNX9, SURF4, TARBP1, TAS2R9, TMEM266, TNFRSF10D, TREM1, TRIP11, USF3

Column: 41419_2026_9000_MOESM1_ESM.pdf-357-PIGA
Genes (36): ANKRD46, ANKRD63, C14orf39, CADPS2, CALCOCO1, CHODL, DHRS7B, DLK2, EME2, GEMIN8, KRT80, LRSAM1, MAML2, MRPS34, MYCT1, NIPAL4, NMD3, OR2L3, OXLD1, PCDHB11, PCDHB2, PLEKHJ1, PNPLA3, PPP1R16A, PTPRC, RABL2B, RORA, SGF29, SLC22A12, SLC27A4, SLU7, TANK, TJP1, ZNF439, ZNF70, ZXDB

Column: 41419_2026_9000_MOESM1_ESM.pdf-358-PDP1
Genes (35): ADAMTS16, ALDH18A1, BANF1, C3orf52, CATSPERQ, CCDC28B, CSF3, DIS3, DNAH10, FAM168B, FLYWCH2, GOLPH3L, INTS9, KCNT2, LARP4B, LRRC20, MAST4, MPDZ, NAT8, NDRG4, NME7, OGFOD3, PFKFB1, PLEKHG4, PRKACG, RMP24, SGSM3, SLC22A17, SLC38A4, TCN2, TMA16, TOB1, VEGFD, VPS50, ZC3HAV1L

Column: 41419_2026_9000_MOESM1_ESM.pdf-359-MPHOSPH8
Genes (36): CAMK4, CRX, CYP2D6, DNAJB14, DOHH, EDDM13, ELP4, FAM149B1, FRRS1L, GOPC, HNRNPH2, L3MBTL1, LAGE3, LRRIQ3, MCM8, NHEJ1, PAN2, PHPT1, PIH1D1, PLAA, PPP4R3A, PRIM2, PTPN21, RAB4B, REXO4, RGS22, RNF19B, SEMA4F, SIRT4, SSTR1, STK17A, STOX1, SULT2B1, TMTC4, TRAPPC9, YDJC

Column: 41419_2026_9000_MOESM1_ESM.pdf-360-DPF1
Genes (36): ALDH1B1, ANTXRL, ARHGAP33, BRAP, CDH6, DAND5, DNAAF3, EPHA10, FAM86B1, FRS2, GDAP1L1, GFI1B, HHIPL2, INCA1, KLF9, LIMCH1, LRP5, LRRFIP1, MMP11, MOSMO, MYRF, OPALIN, OSCP1, SAR1A, SMIM45, SYNPO2, THOP1, THSD1, TRIM41, TSPAN6, TUBG2, TXNIP, XKR3, XYLB, ZAN, ZNRF1

Column: 41419_2026_9000_MOESM1_ESM.pdf-361-FAM189A2
Genes (34): ABCG5, AKIRIN1, ATP2B4, COLQ, CTDSPL2, CYRIB, CZIB, DAB1, ETS1, GPATCH4, GPR78, IL1RAPL1, KCNJ12, MCM10, MYH14, MZB1, NAA38, NFIL3, NPM2, NUAK2, RBMS1, RNASEH2A, RPP25L, SHOC2, SLC25A22, SLIT2, SPRYD4, SUPT3H, TMEM25, TMEM80, TXNRD3, UQCC3, USP11, ZNF177

Column: 41419_2026_9000_MOESM1_ESM.pdf-362-PCDH17
Genes (36): ACSS1, AFG1L, BCL9L, BMF, CEP164, CFAP251, CHD1, CLEC7A, CYBC1, ESPNL, ESRP1, FAM186B, FAM3C, GABPB2, GRK5, IFNG, KIAA1210, LAPTM4B, LMAN2L, NDUFAF3, NLRP11, NTPCR, OR2M4, POLR2I, RBM3, RGL2, SHQ1, SLC26A1, SLC35E4, SLC45A1, TBCCD1, TM9SF3, TMEM123, TRPM2, TTF2, UBE2D3

Column: 41419_2026_9000_MOESM1_ESM.pdf-363-IFT80
Genes (36): AMACR, CATSPER2, CYB5D2, DBT, DDX56, DPAGT1, DPF3, DRC9, ENDOG, F2RL2, FEM1B, FOXO1, GPR37, GTSE1, HMGCL, HTR2A, IL21R, INTS11, JAK1, LIAS, MIS18A, MRPS11, NUBP2, PPFIA3, PRICKLE2, PRMT8, PRR22, PTGDS, RPA1, SLC4A4, TIMM13, TSC2, VAMP3, XKR4, ZMYM1, ZNF454

Column: 41419_2026_9000_MOESM1_ESM.pdf-364-PRDM15
Genes (36): ABCA7, ABCB5, ABI1, ACTL6A, ANKLE1, BTRC, C1orf226, C8G, CCL7, CCNF, CENPX, CLP1, CPEB1, DHFR2, DNASE1L2, EEF1AKMT4, EEIG1, EIF4H, FAM229B, HDHD2, IQANK1, LPCAT4, MAPK12, NAMPT, NUP35, PPIP5K1, PRMT6, RAD23B, RGS9BP, ROBO2, S100A13, SETD6, STAT4, TOM1L2, TSPEAR, UBE3D

Column: 41419_2026_9000_MOESM1_ESM.pdf-365-RUVBL2
Genes (36): ADSS1, AOPEP, CCDC183, CD247, CD83, CEP83, COXFA4L3, DNAJA2, EDNRA, HAS2, IGSF11, ITPA, LRAT, NCOA3, NLRP3, NXPE1, OR2L2, OR4K2, PHF7, PLEKHB2, PLEKHM2, PPP2R5C, PRDM11, PRDM4, RASGEF1B, REX1BD, SMNDC1, SNUPN, SPATA31H1, ST3GAL5, TACR1, TANGO2, TFR2, TNFRSF13C, TOM1, ZNF630

Column: 41419_2026_9000_MOESM1_ESM.pdf-366-NIF3L1
Genes (36): ABCF2, ANAPC1, ARID5A, ARL4C, ATIC, BIVM, C10orf143, CCDC69, DHTKD1, DYNC2I1, ETF1, FOXRED2, GJA5, HTRA2, KIF24, METTL27, NTHL1, OGFRL1, OR2L13, OSGEP, PAPPA, PMVK, PSMD5, RAD51B, RHBDD2, RIMS2, RRAGB, SACK1B, SLC16A8, STK17B, TAMM41, TAS2R4, TENT2, THAP12, TLNRD1, ZBBX

Column: 41419_2026_9000_MOESM1_ESM.pdf-367-SMARCA4
Genes (36): ALG14, ANKRD23, ATP13A1, CACNG1, DRAM1, FAHD2B, GNRHR, HTR3E, JOSD1, KANTR, KCNK12, LOX, MIER1, NCK1, NDUFA8, NUMB, OGG1, OR2L5, P2RY14, PCDH10, PTGES, RASL10B, SEPTIN7, SGK1, SLC12A5, SOX12, SRPX2, STK11, SUFU, TMEM221, TRIM26, ZBTB18, ZBTB43, ZNF311, ZNF514, ZNF605

Column: 41419_2026_9000_MOESM1_ESM.pdf-368-IFT43
Genes (36): ADGRG5, ARHGEF39, ATG10, CDKN1A, CEP19, CPB1, CTNNA3, DDX10, DEAF1, DEMA1, DLX3, DNAJC17, ERMARD, KCTD19, KHDC1, LARP1, LRRC23, MAPKBP1, MEGF8, MIPEP, MSR1, NPNT, P3H1, PEX6, PPARA, PRKG2, RHBDD3, S100PBP, SLC9A2, TBC1D19, TCHH, TP53INP2, TRPC4, TWF1, ZKSCAN1, ZNF835

Column: 41419_2026_9000_MOESM1_ESM.pdf-369-CHCHD4
Genes (36): ABCC10, ABHD18, CALD1, CATSPERT, CBFA2T2, CD86, CXCL5, DIS3L2, EIF2AK3, ELOVL6, FYTTD1, GABRB1, HHAT, HIRIP3, HOXC8, HPCAL4, KLRD1, MAP2K1, MAP3K2, MIPOL1, MTAP, NEO1, NSUN6, PACRGL, PPP5C, PROZ, RAD54L, RNF170, SLC25A45, SOS1, TADA2B, TAFA5, TOR1AIP1, TPD52L1, USH1C, ZNF783

Column: 41419_2026_9000_MOESM1_ESM.pdf-370-NME2
Genes (36): ACE2, ADCY5, ANKRD39, ANO4, APOA1, ATG4C, ATRIP, CACNB3, CCL2, CELF4, COMMD4, DALRD3, DCP1B, DENND5A, DSE, FLRT2, GAD1, GAS2, GJB5, GSTCD, HAVCR2, HNRNPAB, MGAT5B, NOS1AP, PNPO, RAD50, RIBC2, RMP64, RPL3L, SLC25A19, TAS2R14, TBC1D15, TMEM39A, TMPRSS11D, VPS45, ZNF382

Column: 41419_2026_9000_MOESM1_ESM.pdf-371-BRICD5
Genes (36): C17orf67, CAPS, CCDC191, CFAP52, CHTF18, ENTPD5, ERLEC1, FAM78B, FBLL1, FDPS, FSIP2, GALK2, GRIFIN, HSD17B8, MKKS, MRPS22, MYLK2, NARS2, NFE2, NR2C2AP, OSGIN2, QRFPR, RAB35, RNF150, RXRB, SEC23A, SEC24A, SIPA1L1, SRGAP3, TAB2, TBC1D8B, TBCK, THADA, TRIM45, ZC3H7B, ZSWIM9

Column: 41419_2026_9000_MOESM1_ESM.pdf-372-BCAT2
Genes (35): ACSBG2, ALDH16A1, ANKS3, ANO2, C3orf38, CALB1, CASP8, CYP17A1, CYTH1, EDA2R, EMILIN2, FKTN, GABPB1, GULP1, IKBKB, JMJD4, KIF18B, KLHL2, MET, MOB4, MORN4, OXTR, P4HTM, PCYT1B, PDSS2, PGBDF, PLA2R1, SCN1A, SDHAF4, SLX4, TRAP1, TRIM27, TUBAL3, UROS, YKT6

Column: 41419_2026_9000_MOESM1_ESM.pdf-373-GABARAPL1
Genes (35): ANGEL1, BCKDHB, CABIN1, CCS, CENPP, COQ5, CSPG5, FAAP100, FGF17, FOXD4, GZMB, HINFP, IL6, IMMP2L, INO80E, KAZN, LKAAEAR1, MBD2, MFSD6L, MMS19, MYLK4, PDE3A, PIK3R6, PMFBP1, PPP4R2, RTN4IP1, SFT2D2, SLC44A4, SPPL2A, TAS2R5, TEAD2, TECTA, TRIM68, ZNF763, ZNF81

Column: 41419_2026_9000_MOESM1_ESM.pdf-374-FER1L5
Genes (36): ACBD3, ACSM6, ALG8, ATG5, ATP13A3, BHLHE40, C17orf113, DCAF4, DHX16, DYRK2, ENOSF1, EXOC3L4, FLVCR2, FMC1, GJA4, GPLD1, HADH, KCNH1, KIAA0586, MGAT4C, NEK9, NUDT22, PCDHGA2, PDE11A, PHYKPL, QKI, RAB20, RP2, SNX15, STX12, TGFBR1, TGFBR3, TMPRSS12, TRMT2A, ZBTB3, ZNF233

Column: 41419_2026_9000_MOESM1_ESM.pdf-375-RBPJ
Genes (35): APOL6, BIRC3, BRCA1, CXCL17, DYNLL1, EMP1, FOSL2, GBGT1, GINS1, HDAC8, IZUMO2, KRABD2, KRTAP5-8, LANCL3, MAPK7, MAPKAPK2, MKS1, NBPF1, NDRG1, NR2E3, NUDT18, PHLDB1, POLR1B, RBM27, RBP1, RNASEL, SCAP, SPATA17, SPICE1, TMEM223, TSPAN10, UNG, USP40, USP5, ZNF491

Column: 41419_2026_9000_MOESM1_ESM.pdf-376-PEX2
Genes (36): AP4M1, ARV1, AZIN1, CCDC15, CDC42SE1, CDCA3, COG4, CTSS, DDX11, FAM199X, FLG2, GINM1, HIKESHI, ITK, KIAA1328, LCT, LITAF, MAGT1, NELL2, NREP, PATL1, PCNT, PLP1, PSKH1, RHOQ, SIGLEC8, SLC25A11, SOD2, SPATA33, SPOPL, TMLHE, TRHDE, UBXN8, ZBTB8B, ZNF470, ZNF623

Column: 41419_2026_9000_MOESM1_ESM.pdf-377-PTGR2
Genes (34): ACSF3, ATPSCKMT, ATXN1L, C11orf21, CEP41, CTSL, CYLD, CYP2C8, DDX31, DFFB, DMRTA2, EMX2, FOLR1, GAB3, GTF3C2, IL7R, KRT16, LGALS8, LHX4, MALT1, MMP19, MSX1, ODAD1, PDCD4, PHC2, PIGN, PSAP, RAB14, RAB9B, RITA1, STXBP6, THOC3, USP16, ZBTB12

Column: 41419_2026_9000_MOESM1_ESM.pdf-378-ZBED8
Genes (36): ACBD4, APOLD1, C10orf88, CCR7, CDK4, CHMP2B, CPSF1, CTLA4, DHX33, DNAI2, DNMT3A, EXOC7, EYA3, GMEB2, GRM7, HRNR, MRAP, MSS51, MYO18A, NEURL2, NPRL2, NR1I2, P3H4, PARP1, PIK3R1, POC1A, PPP1R13L, RSAD1, SELENOT, SMOC1, TAMALIN, TMEM161A, TROAP, ZNF267, ZNF33B, ZNF800

Column: 41419_2026_9000_MOESM1_ESM.pdf-379-ARFGAP3
Genes (36): ADCK5, ATP13A4, CAPN14, CDPF1, CENPI, CLHC1, COBL, COPS2, CTNS, CYP26A1, ELF1, FAHD1, FEM1C, FREM3, GABPA, GLE1, IL1B, IL4R, LRRC45, LRRC9, PPP2CA, PYROXD2, RAPGEF1, RNF123, RRAGC, SAMD14, SAMSN1, SIM2, TAB1, TAS2R10, TIMMDC1, WARS1, YIPF5, ZNF583, ZNF620, ZNF780B

Column: 41419_2026_9000_MOESM1_ESM.pdf-380-ACBD6
Genes (36): ALKBH2, AMOTL2, ARHGEF33, ARL2, BPHL, CDC42, CHST6, CHST7, CLEC9A, DEGS2, DOK6, ELMO3, EXTL2, KATNBL1, KIF3B, LMF1, MAGI1, N4BP1, NME1, NMNAT1, P2RY10, PABPC1L, POLR2H, PYGO1, RARA, RIT1, SEMA3G, SLC60A2, SYN1, TEX22, TIMM8A, TMEM163, TPD52L2, TUT1, ZNF425, ZNF474

Column: 41419_2026_9000_MOESM1_ESM.pdf-381-AHNAK2
Genes (36): ABO, ALX3, AQP9, ASPSCR1, B3GNT5, BOP1, DIP2A, ESRRG, FASTK, FBXO43, GFY, GTPBP6, ITGA8, KCNA6, KCNIP2, KCTD10, KLHL42, LIG1, LRRC14, LZTR1, MRTFB, MSH2, ODF2, PBX4, PLIN2, PPP6C, RAB40B, SLAMF1, SLC15A2, TFCP2, TMEM143, TRAF2, TTC31, UQCC1, VAMP7, ZNF556

Column: 41419_2026_9000_MOESM1_ESM.pdf-382-YME1L1
Genes (35): ABCA12, AFG2A, APEH, ARHGAP28, C1orf141, CARD8, CCL24, CD8B, CHMP4B, CLYBL, CTPS2, EIPR1, GPAT4, LINGO2, LYG2, MANEAL, MAPRE1, MSTO1, MYO19, NAA40, NYNRIN, PTGIS, RUFY1, SEMA6C, SERPINB9, SGTB, SLC37A4, TMEM150C, TMEM72, TSPAN32, UBE2Q2, WNK3, ZMYM3, ZMYND19, ZNF114

Column: 41419_2026_9000_MOESM1_ESM.pdf-383-ARHGEF15
Genes (35): AAAS, ACTR3C, CATSPER3, CBFA2T3, CCDC77, CDC16, CHCHD6, CNRIP1, COL6A5, GPATCH1, HECW1, ICAM1, ITGA2B, LRRC63, MCUB, METTL8, MON1A, MYLK3, NFIB, NIPSNAP2, PANK1, PCED1A, RABEPK, RASIP1, SETD4, SFXN2, SLC43A2, SLX9, SMARCC2, TFB1M, UBL3, WDR12, ZNF285, ZNF404, ZNF585B

Column: 41419_2026_9000_MOESM1_ESM.pdf-384-ZNF500
Genes (36): AARS2, ACAD9, C19orf25, C20orf96, CCN5, CLDN3, CMTM1, COQ4, CSMD3, EXD3, FADS2, FAM227B, FCGR3A, FUZ, IL2RB, KCNV2, LDAH, MRPL24, NINJ1, NT5M, NUDCD1, OCA2, POLE, POLL, POLR3K, PPTC7, RCOR2, RPUSD3, TRIM66, TRMT1, TXNRD2, UBE2J1, VEZF1, WDR46, WWOX, ZNF749

Column: 41419_2026_9000_MOESM1_ESM.pdf-385-BYSL
Genes (36): ADNP2, C14orf93, CCDC51, CDX2, CEP131, CFAP418, CFAP54, CNNM1, EFCAB6, ERI3, FDXR, GDPGP1, GNG2, GSE1, HSPA13, ITPRID2, KIAA1549L, KLHDC7B, NLE1, PDE4B, PIF1, PIK3CA, PIK3R3, POLR1A, PPARG, PPIL6, RAB8B, RUSF1, SCRN2, SNAPC4, STX11, TBX2, TCAF2, TMEM260, ZNF132, ZNF397

Column: 41419_2026_9000_MOESM1_ESM.pdf-386-ZNF69
Genes (36): ARHGAP44, ASH2L, CARS2, CCSER2, CD28, CFAP44, CNNM3, CTHRC1, DPH6, ENOX1, FANCA, FGF14, HMOX1, IFT172, ITFG2, MARCO, MED20, NANOGP8, NFASC, PTGES2, RAB5A, S1PR5, SAMD8, SLC25A20, SOCS3, ST6GALNAC5, STAU2, STK25, TFAP4, TRMT13, TTI1, TTLL12, TTLL5, WDR31, WDR6, ZNF446

Column: 41419_2026_9000_MOESM1_ESM.pdf-387-DUSP19
Genes (35): AGAP2, AK9, B3GAT2, BDH1, BRME1, EEF2KMT, FAM120C, FLG, HERC2, LARS1, LRRC1, MAT1A, MCM3, MYBBP1A, OSGEPL1, PARP10, POLRMT, PPP1R3B, PRH2, PRICKLE3, PRKD1, PUS7, RAD54B, RNF121, SGK2, SLC16A6, SMYD4, SUV39H2, TGOLN2, TRMT1L, UBTF, XPO5, ZNF169, ZNF334, ZRANB3

Column: 41419_2026_9000_MOESM1_ESM.pdf-388-MYO3B
Genes (36): ACVR1B, AMHR2, ATP2B1, BCAS3, CDIN1, CHST12, CLK2, CTCFL, DNAJB9, EHBP1, ERO1A, FARS2, GPR183, GPT, HDAC10, HDAC6, HGH1, IFNGR2, KPNA3, MAFB, MED12L, METAP1D, METTL25B, MYRIP, PHF11, PLA2G6, PLEKHO2, PTCHD4, SERPINI1, SNX6, TARBP2, TTLL1, UPP1, ZC3H11B, ZNF239, ZSCAN30

Column: 41419_2026_9000_MOESM1_ESM.pdf-389-CHEK2
Genes (36): AGFG1, ARHGAP22, BOC, C17orf78, CD5, COQ10B, DFFA, EHHADH, GDPD1, IFT140, IQCH, KEAP1, MBD3, METTL15, METTL6, MRPS26, NDUFV3, NIPAL3, PCBD2, PIP4K2B, PRR4, RAB18, RNF38, RYR2, SLC39A4, SLC7A7, TMEM17, TMEM79, UFM1, UNC45A, WDFY1, ZFP2, ZFP64, ZNF175, ZNF559, ZNF616

Column: 41419_2026_9000_MOESM1_ESM.pdf-390-PIDD1
Genes (35): ABCC5, ATP6V1B2, CKMT2, CLDND1, CYP26C1, DNM3, DNMT3B, HCN4, HDDC3, HOMEZ, IL1RN, KATNAL2, KRAS, MPV17, MRTO4, MYO18A, NCDN, NFS1, NOL6, PLA2G12A, PTCD2, RAB1A, RBFOX1, RECQL4, RNF138, RNF6, RPP40, SDCBP, SH3GLB1, TBL3, TM7SF2, TYSND1, WDR27, WDR70, ZC3H7A

Column: 41419_2026_9000_MOESM1_ESM.pdf-391-ZNF76
Genes (36): ACOX3, ALDH5A1, BTBD8, CA7, CFAP263, CNOT8, COA3, CSDE1, CYRIA, EARS2, FAM185A, FARSA, FBH1, FMO4, IFT46, IPO13, MPI, PHF14, PLEKHA6, PPOX, PRDM1, PXDNL, RASL10A, SLC1A6, SLITRK5, SNRK, SPOCK2, UBE2D1, UQCC2, WDR24, WDR59, ZFP91, ZNF202, ZNF607, ZNF66, ZNF846

Column: 41419_2026_9000_MOESM1_ESM.pdf-392-MRPS25
Genes (36): ATXN2, BTG1, BZW1, CC2D1A, CCDC180, CD6, COQ3, FAM161A, FKBP10, GATB, GVQW3, HIF1A, IFRD2, KAT2A, KICS2, L3MBTL2, LMBRD1, MAP3K1, MORC2, MSH5, MYO7B, NUDT6, PGAP4, PPP1R2, PTP4A2, PYROXD1, RORB, SH3TC2, SLC13A4, SP3, SPATA13, TNFRSF1B, TP53, VPS72, YPEL2, ZNF665

Column: 41419_2026_9000_MOESM1_ESM.pdf-393-GSTA4
Genes (36): ANXA8, AP1G2, ARL8B, ASIC4, BAIAP2L2, CPS1, CSTF3, DCAF7, DNAJC3, DSC3, FER1L6, GCDH, GLI4, ICOS, KANK1, MMAB, MYH3, MYH6, MYOM1, NUDT8, PFAS, PLD6, POLR3A, PRMT5, PWWP3A, PXMP4, RNF214, RPAP1, S1PR1, SDC4, TTLL11, TXNDC11, WDR4, ZDHHC16, ZNF221, ZNF248

Column: 41419_2026_9000_MOESM1_ESM.pdf-394-DROSHA
Genes (36): AFAP1L2, AFMID, AKAP1, ARPP19, C5orf63, CEP104, CEP89, DGLUCY, ELAC2, FASTKD1, FBXW8, FLAD1, FREM2, GATD1, INTS3, INTS7, LRRC61, MAPDA, MTHFSD, MTPN, NPAS3, NUDCD3, OTOG, RUVBL1, SLC7A9, STXBP4, THEM6, TMEM186, TMOD4, TRAM1, ULK3, YWHAZ, ZFYVE19, ZNF324B, ZNF343, ZNF837

Column: 41419_2026_9000_MOESM1_ESM.pdf-395-MRI1
Genes (36): ADPRHL1, ARHGEF9, CCDC102B, COA4, DDX23, DET1, DPH2, DRP2, EDC3, ELP3, EMILIN3, GALT, ING4, JPT2, LSM14A, MUS81, PAX6, PIR, PJA2, RASSF5, RDM1, SCFD2, SIRT5, SMARCAL1, SPAG17, TADA2A, TMX4, TRPC3, TWNK, UBE3B, USH2A, VKORC1L1, XRCC2, ZNF573, ZNF584, ZSCAN5A

Column: 41419_2026_9000_MOESM1_ESM.pdf-396-RAD52
Genes (36): BCL10, CBY1, CCDC142, CD300E, COL11A2, DISP2, DNAAF5, EZR, GOLT1B, GRAMD2A, HAUS5, HIBCH, IL10RA, IPO9, KIAA0319L, LACTB, MMGT1, NEURL4, NUS1, PDZRN4, PLAC8L1, PLCB4, PMS1, PYCR2, RBMXL1, RFT1, RPGRIP1L, RYR3, SYNE4, TAF6L, TERT, TMEM127, TMEM182, WTAP, ZMYND8, ZNF284

Column: 41419_2026_9000_MOESM1_ESM.pdf-397-RASEF
Genes (36): AAMDC, ACTR3B, CAD, CCDC81, CDK10, CDV3, CFAP298, COL11A1, CYB5R5, CYTIP, EFCAB11, FAM227A, FBF1, GAB2, GEMIN5, GEMIN6, HECA, KLHL33, KRI1, LIPE, LYN, NDUFAF1, PDIA3, POLR1G, PSMG4, PTPN1, RTKN, SARAF, SLC27A5, SOAT1, TBCD, TMEM42, TNFSF8, TRAPPC12, URB1, ZKSCAN7

Column: 41419_2026_9000_MOESM1_ESM.pdf-398-TIMP3
Genes (36): ADCK1, CNEP1R1, EHMT2, ELP6, ENTR1, ERCC2, FBXL3, GBP2, GMFB, GPRIN3, IFT27, IGF2BP1, KBTBD12, LRRC46, MAMSTR, MTG1, NOP56, NOPCHAP1, PBX1, PIGM, PIK3IP1, PLEKHF2, RECQL5, RIC8B, SEMA6B, TICRR, TRPC6, WDR3, ZDHHC7, ZNF2, ZNF594, ZNF610, ZNF771, ZNF843, ZSCAN20, ZSWIM3

Column: 41419_2026_9000_MOESM1_ESM.pdf-399-SERINC1
Genes (36): ACTL6B, ACYP1, ALG1L2, BNIP2, C16orf95, CASP7, CEL, COQ8B, COQ9, CTNND2, DNASE1, EEF1AKMT1, EIF2B3, EXOSC5, FAT4, GART, GPR135, KAT14, KHK, KNG1, LIPH, MMACHC, NEK8, PARS2, PDZD2, POMGNT1, RBM28, SMUG1, STAC, TEDC2, TMED5, TRUB2, TSPAN11, WDR93, ZFP62, ZNF785

Column: 41419_2026_9000_MOESM1_ESM.pdf-400-RABL2A
Genes (36): CCDC30, CCHCR1, CENPT, CFAP161, CSGALNACT2, CXCL16, DCAKD, ERMN, GRK4, HCN3, HEMK1, IL11, KNOP1, LBHD1, LRP2, MARCHF4, MEN1, MTG2, NRAS, PAAF1, PDCD11, PGBD2, PRSS2, PUS1, QTRT1, RAB40A, RAD51D, SLC13A3, SPAG8, STK36, TCEANC2, THAP8, THBS1, TONSL, ZNF283, ZNF696

Column: 41419_2026_9000_MOESM1_ESM.pdf-401-SNN
Genes (35): ACAD10, ARMC6, BLTP3B, C19orf44, CCDC61, DNAJC11, EAF1, FAM186A, FAM216A, FOXRED1, FUT2, HEMK2, HPSE2, IVD, KLHL31, LRRC27, METTL13, MMP16, MOB1A, NAPEPLD, POP1, PRNP, PYCR3, RAP2C, RRP9, SCLY, SLC25A17, SLC2A11, ST6GAL2, TARS2, TGFBR2, TRPV1, TSEN2, TSNAXIP1, ZKSCAN3

Column: 41419_2026_9000_MOESM1_ESM.pdf-402-RBFA
Genes (36): ABHD13, ANKMY1, B4GALT1, BCS1L, C21orf58, CACNB2, CD8A, CDC42SE2, CEP57L1, COL6A6, CREB3L4, CUL7, DNAAF10, DNAJA3, FREM1, GTPBP3, HEXD, IFNGR1, IRF3, L3HYPDH, MCAM, MECR, MID1, NMNAT3, NPR2, SLC33A2, SPCS3, THNSL1, TMEM177, TUBGCP4, UCN, ZFHX2, ZFP41, ZNF133, ZNF234, ZNF485

Column: 41419_2026_9000_MOESM1_ESM.pdf-403-BACH1
Genes (20): ANKRD16, CMTM6, DBF4B, DHODH, FRAS1, GNA13, HOOK2, MRM1, MTMR6, MZF1, PCDH19, PPP2R3B, PRMT7, RCCD1, TMED7, TMEM167B, ZDHHC20, ZNF691, ZNF692, ZNF74
